Source: Rummagene, which extracts columns of genes from supplementary tables. Genes are given as human symbols even where the study used another organism, and not in the table's order.

Genes (5): MT-ND4L, MT-ND5, MT-ND6, MT-ND4, MT-ND3
Column: TMDN_1_1258345.nxml--Gene_1
Caption: levels of positions affected by nucleotide substitutions, whereas CoxI appeared to be very conserved (**Table 2**)  Genetic variability of the complete bowhead whale mitochondrial genomes sequenced in this study and deposited in GenBank (accession numbers AP006472, Sasaki et al. (2005), origin: Okhotsk Sea, and AJ554051, Arnason et al. (2004), origin unknown)ND3ND4LND4ND5ND6CytBD-loop

Paper: PMC7799570
